Paper: PMC7333412
Source: Rummagene, which extracts columns of genes from supplementary tables. Genes are given as human symbols even where the study used another organism, and not in the table's order.

Column: 12860_2020_298_MOESM4_ESM.doc-0-Gene
Caption: Kit (Qiagen, California, USA). According to the manufacturer’s instructions, reverse transcription was performed using **2**  Additional file 4 Table S2. Primers used for the real time PCR analysis
Genes (8): MAT1A, SHMT2, DNMT1, DHFR, SHMT1, MTHFR, DNMT3L, MTRR
